Paper: PMC7603765
Source: Rummagene, which extracts columns of genes from supplementary tables. Genes are given as human symbols even where the study used another organism, and not in the table's order.

Column: 13072_2020_369_MOESM1_ESM.xlsx-Summary-Unnamed_1
Caption: methylation, phosphorylation, acetylation, ubiquitination, SUMOylation and O-GlcNAcylation. Indeed, a search of PhosphoSitePlus® (PSP, https://www.phosphosite.org/) [**1**]  Additional file 1. A list of known post translational modification (PTM) sites in the human polycomb repressive complex 2
Genes (12): AEBP2, EED, EPOP, EZH2, EZHIP, JARID2, MTF2, PHF1, PHF19, RBBP4, RBBP7, SUZ12
